Paper: PMC6775805
Gene lists read by software from the paper's tables and supplementary files (Rummagene). Names were converted to human gene symbols, whatever the organism studied; row order is not kept.

Column: or-42-05-1856.nxml--Unnamed_0
Caption: CCR9 (adjusted P=0.001; adjusted HR=0.374, 95% CI=0.209–0.670) were significantly associated with lower mortality rates (**Table I**)  Prognostic value of the expression levels of CCR genes in early-stage pancreatic ductal adenocarcinoma using The Cancer Genome Atlas databaseGene expression levelCCR1LowHighCCR2CCR3CCR4CCR5CCR6CCR7CCR8CCR9CCR10
Genes (10): CCR1, CCR10, CCR2, CCR3, CCR4, CCR5, CCR6, CCR7, CCR8, CCR9
